Paper: PMC5561250
Gene lists read by software from the paper's tables and supplementary files (Rummagene). Names were converted to human gene symbols, whatever the organism studied; row order is not kept.

Column: 41598_2017_8492_MOESM2_ESM.xlsx-Supplmenatary_Table_1-Unnamed_2
Caption: detected in patients with CKD, glomerular and tubulointerstitial expression of 83 literature-derived HIF-target genes20, 2**1**  Supplementary Table_1_2_3_4_5_6_7_8_9
Genes (54): SERPINE1, LOX, EPO, TFRC, FURIN, EDN1, SFXN3, TFF3, CP, CITED2, MCL1, FECH, ENG, MXI1, HIF1A, NDRG1, PPP5C, NPPA, NOS3, DDIT4, NOS2, ADRB1, PFKL, IGFBP1, TERT, BHLHE40, BHLHE41, ANGPTL4, ABCG2, LOXL2, PCK1, ITPR1, FAM162A, PPFIA1, HSP90B1, PMAIP1, ENO1, CA9, RORA, CXCR4, GAPDH, IGFBP3, VEGFA, ITGB2, WT1, KDM4B, MET, NT5E, LEP, GPX3, ALDOA, BNIP3, CYP2C9, PFKFB3

Column: 41598_2017_8492_MOESM2_ESM.xlsx-Supplmenatary_Table_2-Unnamed_1
Caption: detected in patients with CKD, glomerular and tubulointerstitial expression of 83 literature-derived HIF-target genes20, 2**1**  Supplementary Table_1_2_3_4_5_6_7_8_9
Genes (1807): TMEM86B, PIK3R3, PTGS1, ABTB3, ENPP1, FAM111B, IFIT5, ASAH2B, CDC25C, CXCL10, SLC15A3, DOCK2, ELAVL4, ASTN1, NABP2, GPA33, S100A7A, LINGO2, TATDN3, IL7, SPAG1, DAPL1, SYNGR3, TMEM144, GPR171, ITFG1, SLC37A4, PGM1, CCDC39, PTPRO, ALDH1A1, RNF39, WNT2B, CXCR1, ARID5A, MANEA, KCNJ2, DSC1, UBA6, SYNPO, SLFN5, TNFSF10, CLCA2, TANC2, CEP112, CYB561, TSGA10, TTPA, DISP1, LMNB1, FGF18, GALNT15, ARSI, RASL11B, SBNO1, PGBD5, HENMT1, SELENBP1, PIGW, ZDHHC15, ALB, UGT1A8, SS18L2, ENO3, GTF2H3, PLPP5, TRPC7, CHRM4, SPSB2, AMPD2, C4orf17, CHST2, LAMA1, TNFAIP6, KRT4, NINJ2, POU2AF1, NPFF, NDRG1, SPINK1, DTWD2, SNX25, ENPP2, CYP4Z1, SLC4A3, IFI44L, SEMA4B, FGD6, MXRA5, WSB1, JCHAIN, SSPN, KRT14, CA5A, PLA2G4C, SLC2A5, PRICKLE1, MARK4, GRHL3, XIRP1, SLC1A3, SLC25A15, ADRB1, ADAM9, DNAJB13, SAMTOR, HUWE1, NPTX1, PLAT, BMERB1, LACC1, ANKLE1, ABCB10, ZMYND15, PDCD1LG2, CDH6, LOX, PDCL2, NRROS, DYDC2, SLC45A3, FLAD1, FLACC1, PDZD4, GPATCH2, TMEM138, NUP62CL, CCNB1, XK, RRAGA, LRRC8B, TSLP, IGFBP3, PIK3AP1, TMEM256, TGM2, UBE2O, ADGRF1, KLK5, AK4, KDM4C, MCHR1, SELENOI, PLAAT4, NFATC2, MYCBP2, GLTPD2, KIR2DL1, CHIC2, PLPP3, TMEM91, WFDC12, ARAP3, CKAP2, AKAP12, CGAS, PAM, CTRB2, MKNK2, HMBOX1, DNAJC22, PON1, DCUN1D2, GYS1, IL1B, AFF1, SLC10A1, DNAJB11, SLC6A15, SMOC1, NPY5R, KCTD4, LRRC17, GLI1, RAB39B, DPYSL3, CYRIA, GON7, OR12D2, H2BC13, SDSL, FAM13A, ZNF354A, CTSK, ADAM2, CCDC43, TMEM106B, SHC4, ETNPPL, KRT81, ACBD5, ARHGEF6, GRHL2, PURG, KBTBD7, MINK1, ZFYVE26, SCIN, B4GALNT1, EDN2, CPAMD8, BNIP3, KCTD12, IFNB1, SLC22A25, SLC25A30, SPICE1, COPRS, ATP2C2, RHEX, SLC6A6, ACKR3, CYB5R2, GJA1, DDIT3, XRCC2, COL19A1, SPMIP10, DACT3, CPNE4, PI4K2B, EMILIN3, PRODH, RASSF6, OGDH, PBLD, CCL4, BRSK1, TSHZ2, ARX, PLCB1, TLR1, HSPA2, SLC17A5, KHDRBS2, PCDHB16, RBKS, COX20, SLN, KITLG, REC8, INSIG2, SAMD9, ATP6V0D2, SLC52A1, NECAB2, MXI1, LRRN4CL, FCRLB, BCO1, F3, PSG2, MCM9, BCL9, INPP5J, BICD1, TBC1D7, POLR3GL, ARMCX1, CEP95, REEP1, EXOG, BTC, HERC5, TMEM178A, SLC16A6, HSPA1B, ACOX1, ZNF439, EBF1, MAP6, PABPC4L, MTUS1, ZNF821, MIMS1, TRIB3, COX19, ROBO4, CCR8, ADAMDEC1, TRIM6, ANGPTL4, MAP3K14, CXCL2, P4HA2, NLRP5, ASF1A, BAZ1A, LDB2, RSPH4A, PBX4, SRPX2, GMPPB, SLC1A1, MCTP1, GAL3ST4, IRAK1BP1, BACH2, ADA, PLEKHA2, PNLIP, TNIP3, ADGRL3, DMPK, OVGP1, MX2, HTR2A, RNF24, KBTBD8, EFNA3, TMEM95, DCPH1, GAP43, SYCE1L, CYP4V2, C1QL1, FABP4, UBTD1, PPP1R16A, SPATA16, LRCH3, SAMHD1, CDK2AP2, WFDC3, HMGN3, CCL5, ZNF483, TMIE, EGLN3, CCL26, NMU, KANK4, TCP11L2, AHNAK2, CTNND2, HTRA4, SGK2, TRIM38, ABCB6, ZP1, HK2, ASIC3, EFNA1, CYP27B1, TAS2R9, TMEM171, AGO2, OGT, CLIP2, ABCC6, RUNDC3B, EREG, SLAMF8, ITPR3, TM7SF3, APOBEC3G, OR10H3, NSMCE3, CACNA1G, PRMT6, PER1, PDSS1, MAPK8IP3, GNAZ, COX18, PEG3, JDP2, CLEC5A, CERS1, LIPG, SHC1, AR, TOX, PABIR3, CNTNAP1, FLNB, NCKAP5, MGST1, GDPD3, CASP8AP2, DNAJC15, ZNF528, HBD, HEY1, CDK18, AFAP1L1, DUOX2, CIMIP6, OAF, WIPF3, NME3, GADD45B, KANK3, FREM2, IRGM, POFUT4, CNGA1, TPTE, OR5K1, CELSR2, USB1, SLCO1B1, MAN1C1, STAC, IL12RB2, IFT70A, ZNF540, MED20, TTC21A, HPD, CXCL3, PNRC1, SKP2, KIF23, SLC2A2, MAP2K6, EGF, ZNF521, PITX2, SLC5A3, ABAT, LEKR1, PLCL1, SALL1, CCNJL, KRT24, SYCP1, C11orf96, FKBP7, RSPO3, BIRC3, CXCL11, PLIN2, ZBTB9, OASL, CYTIP, ZNF555, CCP110, CDC42SE2, BLNK, H2BC5, LRRN3, ZIC5, SRSF3, MEGF6, CATSPERE, NAV1, INHBB, FHDC1, TSHZ1, HOXC13, IFNAR2, CFAP96, TIGD6, ZNF471, KCND2, ZNF862, KCNAB3, TCAP, CFAP263, ZC3H12D, ETV5, KLHL24, HRK, LHFPL6, TXNIP, RRAGC, POR, LXN, RTP4, CDKN3, MSRB1, SNRPD1, GPAT4, NMB, ZUP1, HILPDA, KCNK15, CADM1, ZNF853, C7orf57, PNPO, INTU, PTPN6, TNFRSF1B, BORA, E2F8, CALHM6, SMARCAD1, DPY19L4, UBE2A, CMTM4, POLM, PTPRR, AUH, AGMAT, ICAM1, TIRAP, ARG2, TNFSF14, CA12, SPRYD4, SPRY1, NBEA, PRDM14, SERPINA9, BTBD3, EN2, P2RX5, ZNF486, TNP2, APOBEC3F, STEAP2, KRTAP2-3, RWDD2B, PTPN21, COPZ2, RASGRP1, LOXL1, PDE10A, CP, P2RY14, KIZ, APOLD1, KISS1R, KRT222, KCNMA1, TPBG, C1D, ARHGEF39, SETD1B, SNX33, CCDC89, HRCT1, GPR183, CNPPD1, DLAT, QRICH2, MGAM, AGAP1, CCNA1, BAALC, UAP1L1, SELL, SP6, SLC45A4, GBE1, BACH1, CYP1A1, RRP12, MDGA2, NTAN1, SH3GL3, CENPQ, CNNM3, IL11, SCD, AICDA, L3HYPDH, DEPP1, MTMR7, FKBP14, GRB10, GYPC, NALCN, LCMT2, UFL1, ST6GALNAC6, CNN1, EID3, TM4SF4, RBBP4, ASPA, DNAJB4, MAP7D2, HDAC5, UGT2B15, PPBP, C2orf72, POU5F1B, HLA-DRB1, ZNF470, LECT2, ADAM21, PTHLH, KCNJ16, RORA, NOG, ZNF883, ENAM, DRAP1, RBCK1, PHACTR1, LSM5, B3GNT4, NAPEPLD, NT5C3A, VANGL2, DAPK2, RNF182, TBX3, DCK, SYT12, MAMDC4, ARHGAP22, PGK1, DRAXIN, MMP1, ADAMTS18, ADAMTS3, IL13RA2, PLA2G10, GABBR2, CCDC62, PEX39, DBF4, SUSD4, PPM1E, MILR1, OLFML3, SFXN2, CCL8, GIPC2, NOTCH3, PRRG2, CLEC2D, COL13A1, DHRS11, HLA-DOB, CYP1B1, MTFP1, UBALD1, MYO1D, SYNE3, SHANK2, CFAP20DC, ARHGEF37, POLR2K, GALNT3, ACVR1C, WFDC10B, PPARGC1A, IL18R1, GABRB2, SETD6, DUSP6, SCO1, KRTAP1-1, ARRDC3, NDN, CSNK2A2, GPCPD1, AARS1, LAG3, CFAP299, AIM2, FAM221A, POP5, RBM12B, SENP8, RB1CC1, TNFRSF19, GNG4, GNG2, CAVIN2, COL1A2, SLITRK1, CNKSR3, FBXO4, SLC45A1, PADI2, PPP1R1A, C19orf18, INAFM2, PLAU, SLCO4C1, LRAT, DCDC2, PLGRKT, PRAMEF11, B3GNT7, AFAP1, AFG1L, HIGD1A, CTIF, STC2, ZNF581, TM6SF2, DNAJC5B, DFFB, IRAK1, MAP1LC3C, CSF2, TGFA, SLC25A35, NCOR2, ITPR2, HYAL1, NHLRC2, SULT1C2, CRLS1, NEMP2, FAM162B, SPATA13, BARD1, TRIM22, LHX2, FAM174A, ZBBX, MUC1, SCUBE3, CTSW, ZBTB1, DRC9, PIAS2, TFRC, CLDN8, NREP, PSMB9, NAT1, SCNN1D, STRIP2, MLPH, SBSN, RNASE4, DNAI3, DDB2, TNF, FLVCR2, EPM2AIP1, TMEM52B, OPN3, GPR146, RAB33A, CD58, FBXO5, RGS2, PBX1, ZBTB25, SPC25, PROK2, C6orf58, B4GALT5, PFDN6, CTSC, SPON1, TM7SF2, ATP6V1G3, SHB, ARL14, FERMT1, MMP26, GRAMD2A, POLR2G, CCL28, VCPKMT, IL6, ARL6, KLHL11, CSTF2T, DSCC1, CD200R1, ADORA2B, ATP2A3, DRC10, NDRG2, ZNF326, SPIN4, MARVELD2, MEDAG, WDR64, SPON2, COXFA4L3, CHST15, SIDT1, DENND2A, TNFRSF11A, FAM110C, CCDC30, BMPER, LRRC66, CREG2, ARRDC4, BBS5, POLA2, ANKRD33B, KIAA1217, RBM45, KPNA5, DENND4C, AFAP1L2, APCDD1L, CFAP300, ABCC4, HOXB2, VCAM1, NPY, NSUN3, RASD2, SLC6A8, ZNF80, TMEM74B, IFIT1, APOBEC2, TRMT2B, NEURL3, FNBP1, OAZ3, SYT11, KCTD11, ELAC1, ASIC2, ZNF185, FOXQ1, ENTREP2, CEP57L1, YPEL2, SLC35F5, LCA5L, KIAA0513, PDZD2, SRSF7, FAM110B, ADGRG1, GABRA4, GATA3, SHC2, CAPNS2, CAVIN4, RBM47, TMEM64, CIART, SERPINB9, BET1, LIN28B, GCA, OTOGL, RIN1, SPRTN, TCF7L1, NEK2, ANKFN1, HDDC3, GSDMB, TMEM270, ARMC9, FBXO17, PAPSS2, NCCRP1, IL1R2, USP6NL, CDC42EP5, DDX52, TNFRSF21, SLC36A4, LURAP1, TAS2R50, SH3BP5, TRIM69, CHML, TNFRSF11B, G6PD, STK31, CHAC2, POP1, ASPN, HSF2BP, LAMB4, PDIK1L, CILP, SNAI1, IFIT3, PLOD2, NME1, LTBP1, GDF5, PDE4B, CLEC2B, HSD17B8, CCDC136, FABP3, SPIN3, SLC29A4, MYZAP, PRG2, SPX, ID3, ZNF792, PXDNL, NQO1, NPFFR2, SPACDR, SLC6A16, CREBRF, GLTP, UBA7, SLC35G1, LAMB3, MERTK, MBL2, RBM46, SIRPB2, TMEM140, CFAP47, VAC14, MVP, RASGRP3, ISM1, FBLIM1, PAG1, ZNF479, RRS1, SPHK1, REPS2, TMT1B, ST18, SLC39A12, IQSEC1, FAXDC2, TMC8, BHLHE40, RASGRF2, PAQR6, PYGL, MON1A, SGCG, ALAD, PPP1R13L, HOGA1, LYG1, KBTBD11, GARNL3, CRISPLD1, RAG1, RAB42, TGDS, COQ3, NAP1L5, NHLH1, ERVMER34-1, ANOS1, EXTL2, PLS1, NPPB, NKX3-2, DDIT4L, PTCHD4, PKIA, GLIS1, KCNG1, PNMA2, TUBA1A, CFAP251, N4BP3, INA, FKBP5, KCNB2, TMEM106A, SCEL, ZNF611, GRP, HSD17B2, NAP1L3, BTG1, GCNT3, RAB27B, FOXC1, TMPRSS12, TRIM48, SASS6, MMACHC, FPR1, DNASE1L2, ZNF275, ULBP2, KLHL13, CCDC80, SAXO6, GPR160, ZNF514, EPSTI1, BMX, SAMD3, DEPTOR, CTHRC1, ZNRF1, CXCL5, TMEM200A, ALDH6A1, FCAMR, AZU1, NLRP13, NTF4, TXK, SPRY4, PSMC2, ZFP69B, IFITM2, DCBLD1, HOXB4, PUS7L, CLDN7, POU6F1, PACS2, HNRNPU, RNASET2, KIF11, GLCCI1, JAKMIP2, SERPINA6, DNAJC30, MPZ, UBR4, DTNB, EHHADH, CD1D, SLC15A1, GRIN2D, DENND1A, OPRPN, TMEM169, NKAIN2, GBA3, CRYAB, RSAD2, GFRA1, LIMA1, SOX12, HESX1, BDH2, SYT14, CDC42EP1, KIF5A, DLGAP4, GBP5, CDON, FDXACB1, TRHR, ZC3HAV1L, NXPH3, EGFL6, SERPINE2, NGLY1, SERPINH1, PRSS54, ANO7, FABP6, SAMD9L, TLR3, ZNF630, RANBP6, PSG1, CYB5A, UBD, MAP2K2, SPATA17, SNX10, PCDHB14, LRRCC1, FAM219A, CGA, SCN5A, SP110, EHF, MOAP1, UBN1, TNFSF13B, SMIM43, HSPG2, ZNF318, MCTP2, MDM2, ASGR1, ECSIT, OR1A1, IFIT2, FRMD4B, SP140L, SELENOP, SEMA5A, METRNL, SOX17, MINAR1, OTUD6B, HLA-DMA, MMP7, PLK2, SRFBP1, SLC26A2, MAP4K3, ACOT7, ODAPH, GPR3, MARS2, ZBED2, LRRC31, MME, IGSF11, IDNK, SLC38A9, SLC44A3, TMEM158, THTPA, FBXO6, GLB1L, EMG1, TPST2, TEX47, SCN2A, HLA-DMB, CSRNP1, BCR, EML6, ITGB8, STC1, ADAMTS5, NXPH4, FOXA1, CALB1, RGCC, SRGN, PC, CARD16, CDKL3, PDLIM4, SPAG4, BBS10, CLDN23, AMN1, GTF2E1, WDR73, TMC7, CPT1A, NR2C1, GRM3, PJVK, ADAMTS16, MXRA7, CDK5, PF4, GPR15LG, SMTN, ZNF311, FPGT, PFN4, SERPINB2, SCP2, NME5, ELOVL6, LGALS12, ZNF697, RALGDS, EPPIN, HHIPL2, EDEM2, PIGM, FLRT3, GAL3ST1, TNC, OLAH, MS4A12, PFKL, HPSE, ALDH18A1, HMCN1, SCN3B, ARFGEF3, BEX2, GMPR, SATB1, TTC39A, LPAR4, TNFRSF17, PODXL, C2orf76, CD177, MT1X, DYNLT2B, TOR3A, TG, DHX58, RFX3, C4BPB, PRR5, CITED1, HTR1D, LNPK, KLHL29, ENPP3, ANKRD11, ADAMTS1, ARK2C, FANK1, SLC25A36, CTSO, FZD8, TEF, CEACAM19, OXCT1, PRPS1, SCARB1, KLRB1, CREB3L4, CDKN2B, HERC3, ZNF239, PABPC5, C8orf58, MYOM1, BRDT, DTD2, UACA, CYP27C1, LMBR1L, GNA14, ITPKA, TMEM163, LRRN4, H3C3, CCL7, BEND5, SULT1B1, PIK3IP1, CA2, FHIT, LRRN1, TCIM, P2RY2, HAS2, CCL11, SLC7A5, PP2D1, WDR86, CAPN14, IL24, C5AR1, IL33, GCSAML, PASD1, RAPGEFL1, HSH2D, VGLL3, SAFB2, ADTRP, DOCK11, FGF11, SFR1, TMA16, PRELID2, CROT, SLC27A2, ITGB6, PCYOX1L, ANG, KRT84, MYO10, DPH1, SLC35F1, KIF20A, AADAC, VEGFA, STEAP3, APOL6, CCDC198, PPP1R27, DEPDC7, PSMA5, EIPR1, ATRX, TRIM9, MATN3, ARL4D, LRRC57, IL1R1, GCH1, SCN9A, TNFRSF10D, SEMA5B, FOSB, PLAC8L1, TGFB1, HTR2B, FAM13C, TNFRSF8, FAM107B, MAML2, GOLGA6L2, ZMAT1, TNS1, PPFIA4, TRANK1, CRELD2, PSORS1C1, TASL, UNKL, ADM5, CYB5D1, GPR87, EXOSC9, NLRP4, DYNC1H1, ORAI1, CXCL12, CALB2, SLC22A15, CSTA, CHI3L1, DOT1L, LYPD4, PORCN, ADGRL4, ZFP28, SRA1, LETM2, IL21, TXNRD2, PSENEN, CD274, MCEE, SUOX, GCNT1, AMT, SHISA3, BATF2, HOXA10, SCN3A, FAM117A, CCNG2, GNRH1, CHSY3, ELF3, C1orf116, MANSC1, FKBP11, CMPK2, ATP6V1G2, ZNF619, TP53BP2, PRKAG2, UNC5D, CLMB, GPR153, DTX1, NELL1, CFLAR, CSF3, EMP1, ANKRD30BL, CCNY, FOXS1, SH3GL1, VPS45, PCDHB7, CCNE2, HLX, FAM163A, CHST9, ARSJ, ANKRD13B, ASB1, FGFBP3, STOML1, ARSL, HIF1A, NFIL3, SEC31B, TIGAR, SLC43A1, ALG10, CXCL6, ADM, EPHA5, ROPN1, GDAP1, RTN4IP1, ANKRD37, SYNC, ANGPTL2, LPAR6, PPP1R3E, FUCA1, CXCL14, BOLA3, KDM3A, KLF7, GBP4, CXCL17, STOX2, PAGR1, PFKFB4, PGF, ETV7, ISG20, EFCAB7, THAP2, P4HA1, MBNL3, TTC14, PPP1R3C, GCNA, TET1, B4GALNT2, SPAG6, ROPN1L, NLRC5, EGR1, MPHOSPH9, ARHGAP32, TNFRSF9, LAP3, NDNF, ZMYND12, DUSP5, CCDC141, NADSYN1, PHYHIP, CATSPERZ, PCDHB10, KCNK2, SLC3A1, NKAIN3, CXCR4, HKDC1, SLC2A1, AKR1B10, UCP2, LSM2, CCDC51, RBM4, WDFY2, NR1D1, ADAM18, ARL2BP, RAB6B, SLC9A9, HOXD1, GJB3, DNAAF4, FIGN, PAGE1, CYP24A1, CRTAC1, FGF9, DCAF4L1, SECTM1, DCLK3, IGF1, MX1, CHRNA1, TPRG1, HAS1, VIP, ITIH3, IDO1, TBC1D30, RGS9, AOPEP, NMI, NAA20, GPR137C, ANXA10, TMPRSS11E, FGFBP1, PRMT3, DUOX1, UVRAG, ASNS, COLEC12, IRS2, SGMS2, MRPL16, TRAM1L1, GMFB, MYOCD, ENO2, ARHGAP45, ARLN, DIPK2A, MAFB, MARCHF9, GBGT1, DDX60L, IQUB, KLHDC9, DPYSL4, ZNF552, OSGIN1, GGCX, RGS22, KIAA1958, ZNF765, ISL2, DBNL, HOXD4, RIT1, HECA, ZMAT4, PLPP6, RIDA, B3GAT2, DCT, IFNA16, LPCAT2, S100A1, CYLC2, CAND2, TMEM255B, SPIRE1, LRRC4C, PRSS53, PRKCZ, TMTC2, UBXN11, ACYP1, UTP15, PPARG, CYP21A2, ITPR1, ANKRD2, NKAIN4, ARHGAP15, CA9, ANXA4, CRYL1, APLN, TRAPPC13, RBM43, PHGDH, MYCT1, NFKBID, PLXDC2, CDH10, SLC9A1, ALPK3, PDK1, BEAN1, CSPG4, SH2D2A, ERC2, PAPPA, KRT15, NTF3, SLC2A10, BNIP3L, FAM43A, NMRAL1, KBTBD6, TSPYL4, BCAS1, MAML3, RHOF, UBE2T, TUBB4A, TSPAN8, IL6ST, ETFBKMT, GPX3, HAND2, FIBCD1, NACAD, TLN2, GALNT5, FZD6, GULP1, CRABP2, GOLGA8A, RPGRIP1L, C3orf52, NEK3, GBP1, RHBDL1, BHLHA15, CACNA2D3, CEP350, AP4S1, DHRS2, RAPGEF4, C1orf56, NUDT18, NRARP, HTRA1, TRIM14, LGI1, RUFY1, EVI2A, KCNQ5, ADAM32, ANGPTL7, MOK, ASB17, EPHA4, SLC2A3, PWWP3B, HMOX1, DHRS13, RAB20, KCNN3, GDPD5, YPEL4, ZNF34, SYTL2, ASB2, RUNX2, TINAG, ATP6V1E2, PI4KA, SCG5, DPPA2, GDA, PPP1R3B, CLTCL1, KISS1, MEST, PMAIP1, NXPE4, PRIMA1, PELI2, SH3YL1, DNAAF19, MAGOHB, VAMP8, VPS37D, KDM7A, PLEKHO1, ESCO2, DNAI7, SLC7A9, NAT14, TMEM212, ROR2, TLCD4, ETFB, KRTAP3-2, SST, WDR5B, SERP2, TKTL1, ZNF395, SFXN3, LUZP2, UBN2, AGTR1, LAIR2, PHF21A, IMPACT, PEX7, ZNF467, KIF17, HAS3, HLF, FAM110A, TTF2, NARS2, STAT1, POGLUT3, RHOJ, DIRAS3, IFI35, CETN2, PPP1R14A, ZNF620, OR52A1, LRGUK, CNNM2, ELL2, CIDEB, RGS7BP, CORO2B, ETS2, KCTD16, CXorf58, STARD5, A1CF, SLC7A11, RABL3, CRB2, EVC2, KRTDAP, BLVRB, GPR65, PACRGL, SEMA6A, SLC35D1, SLC16A14, SLC13A5, WASF1, ZDHHC23, LRRK2, ZIC2, SLC6A12, SH3RF2, TMEM45A, SYTL3, PPL, CACNA2D1, EGR2, ZNF592, SRCIN1, CSTF3, NOL4, OTOR, RAMP3, SYT13, CLCA4, FAM162A, FRMD4A, FLG, IFI30, PNPT1, CCL20, BFSP2, TSPAN12, PIEZO1, ST6GALNAC5, TMEFF2, CCDC125, FAM20A, SCN1A, RARRES2, CXCL16, TLR6, MARCHF3, LCN12, HIP1, TNFSF4, SNN, KLF5, SH3TC1, AKR1A1, VKORC1, PNLIPRP3, MAP3K3, UBAP1L, TTC39B, GOLT1A, FRK, CCL2, CBR1, RUNX1, BTBD2, KIF5C, HOXC8, TIPIN, LRRC70, NARF, OLFML2A, TESK2, SLC25A10, ORAI3, AFMID, LCN10, HTATSF1, EAF2, PTGER4, PIH1D2, SRSF12, AGBL3, ERO1A, CCN2, NEXN, HCN4, TECRL, KIRREL3, MEFV, FAM43B, ADGRE2, CLYBL, MINDY1, TAL2, SELENOT, IFNA5, CCNE1, MMRN1, PLCG2, ART3, NOX4, ANKZF1, ZFP57, ERRFI1, LPAR3, MRPL30, ATP1A2, PAN2, RETREG1, NPHP1, FMO4, BCO2, LCTL, STYK1, INHBE, TLE2, OAS2, UTS2B, TMT1A, CASP1, DGKD, LIAT1, ALPK1, ADAT2, PLEK, PECR, PTGIS, TREM1, FOXO1, COL15A1, CD69, TNNT1

Column: 41598_2017_8492_MOESM2_ESM.xlsx-Supplementary_Table_3-Unnamed_2
Caption: detected in patients with CKD, glomerular and tubulointerstitial expression of 83 literature-derived HIF-target genes20, 2**1**  Supplementary Table_1_2_3_4_5_6_7_8_9
Genes (19): CCL5, SLC2A2, BNIP3, EGF, PODXL, SERPINE1, HMOX1, VEGFA, ARMCX1, CA9, SLC2A1, HTR2B, SYNPO, CALB2, LRRK2, CXCR4, NDRG1, GRM3, KRT6C

Column: 41598_2017_8492_MOESM2_ESM.xlsx-Supplmenatary_Table_7-Unnamed_1
Caption: detected in patients with CKD, glomerular and tubulointerstitial expression of 83 literature-derived HIF-target genes20, 2**1**  Supplementary Table_1_2_3_4_5_6_7_8_9
Genes (399): SUV39H1, PTEN, MDM2, ARAF, HDAC2, SMARCB1, CEBPB, HK1, KAT2B, HIP1, FURIN, CXCL8, SMAD5, SFTPD, ETS1, NPM1, SLC2A3, CREBBP, ENO1, MAP3K14, WASL, FBXW7, SH3BGRL, PIK3R1, ABCB1, HK2, CHRD, HES1, BMPR1B, GDI1, BRD2, MAP3K3, PLAU, BMP6, RAC1, NFATC1, CEACAM1, MAP2K2, SLC9A1, NT5E, PGM1, PIK3CA, GRB2, MT2A, KRT7, EPAS1, JAK1, DNMT1, PPARGC1A, PPP2CA, RBPJ, SPRY2, KRT19, MAPK10, HNF4A, AGT, SNRPD2, EIF3E, JUNB, MXD1, TCF3, NKX2-5, LFNG, MAF, ACVR2A, CDK6, BMP4, EGR1, COL1A2, NPPA, CCNA2, STAT3, CDKN2A, ADAM10, CAV2, FOSL2, FN1, TGFBR1, PTGS2, CSNK1E, EPS15L1, CCNB2, GATA2, ADAM17, CKM, ID3, VAV1, MYC, MEF2D, JAG1, ALDOA, VAV3, ENG, NFATC3, HRAS, VEGFA, IKBKB, ELF3, NONO, MAP2K4, TEK, BHLHE40, EGF, APP, EPS15, NCOA2, EPN1, MAP4K1, PLD2, STAT5B, DUSP1, FABP4, PLG, ELK3, BMP2, GIT1, IGFBP1, KLF11, CXCR4, JUN, AATF, BAG1, PIK3CB, TNF, KRAS, ELF1, APH1A, NFKBIA, PIK3CD, CCN1, MYD88, MAP3K13, EDN1, CCND3, STAT1, PIK3C2B, CCND1, NCOR1, TGFB1, RPS6KA2, IFI16, ADD1, MMP2, VAV2, SIN3B, RFXANK, MAPK13, TP53, MAP4K4, GRB14, SAP30, CASP9, CDK7, PITPNA, MAP2K3, CDK1, ITCH, ELF2, CCNB1, MAP3K12, RAF1, EFNA1, CA9, YY1, STXBP1, FYN, MMP14, ABCG2, EGLN1, CDK2, CBLC, CP, CAMK2A, KDR, ZNF423, FOS, FLT1, FECH, NAA10, TFRC, MAP3K8, CDK8, CBFB, TNIP2, GATA4, PAX8, HIF3A, CREB1, TNIP1, MYB, BMP7, ID1, TIMELESS, MFNG, EIF4EBP1, NDRG1, MYF5, ATF1, SKP1, PFKL, PTPN6, MAP3K2, MAP3K7, CD40, APPL2, SMAD1, ATF7, HDAC1, SNCA, ATR, RPS6KA5, EPS8, CRY2, HLA-A, SP1, CCL2, NCK1, NCK2, ATF3, HDAC5, MAPK8, PSMD4, CCNE1, ASAP1, TGFBR2, GRB10, CRKL, DOK2, APEX1, PFKFB3, BNIP3, JAK2, INPPL1, INHBB, WT1, ID2, CDK5, LEF1, SOCS1, RB1, PKM, ETS2, E2F3, MEF2C, CBL, TIMP1, ARNT, TFF3, MAFG, BMP5, EP300, SH3GL2, INHA, FOXO1, KRT17, TCF12, MAPK14, NOTCH2, MAPKAPK3, SOS2, RFC1, MMP9, RPS6KA1, PAK2, EIF4E, TAF1, SMAD6, STAT5A, CCND2, E2F2, HIF1A, JUND, SMARCA4, MCL1, NRAS, MAP3K1, BAMBI, NR3C1, PRKCI, PRKD1, RAB5A, CEBPA, CLOCK, GSK3B, WDR12, ITGA5, ARF4, BLOC1S1, SMAD4, PSENEN, RACK1, DNM1, EPPK1, NPAS2, CTBP1, BMPR1A, INHBC, GJA1, HMOX1, MAP4K3, SMAD7, GCK, SERPINE1, HBP1, PAK1, CITED2, TNK2, BMP15, MYF6, RBBP7, PRKCB, PLSCR1, GDF9, SFN, TERT, PLA2G4A, TCF7L2, SH3GL3, RPS6KA3, NFKB1, RALGDS, APPL1, GDF5, GDF2, TLE1, SIRT1, NOS2, IL1B, LCK, SHC1, CSF1R, RELA, MAML1, PAX5, HTT, AMHR2, CDKN1B, PLIN2, BHLHE41, CBX4, GAB1, MAPK1, MYOG, ZPR1, PXN, DDIT3, CSK, ESR1, KCNJ5, BMP3, MAPK7, RBL2, NOTCH4, MCF2, RBX1, MET, NUMB, CHUK, ACVR1B, PTK2, JAG2, SPI1, PLD1, TGFB2, PKN2, CRTC1, CXCL12, ITGB2, MITF, TFDP1, FHL1, PRKCA, TLR2, CAV1, ACVR2B, FES, ADM, FOSB, CDK4, WNK1, PLEC, AKT1, TRIP6, NCOA1, POFUT1, ANGPT1, MKNK1, YWHAB, NOS3, PIK3R2, BMP8B, INHBA, CDKN1A, ACVR1, FGF2, PTPN12, PSEN2, GAB2, PRKCZ

Column: 41598_2017_8492_MOESM2_ESM.xlsx-Supplmenatary_Table_9-Unnamed_1
Caption: detected in patients with CKD, glomerular and tubulointerstitial expression of 83 literature-derived HIF-target genes20, 2**1**  Supplementary Table_1_2_3_4_5_6_7_8_9
Genes (84): DDIT4, BNIP3, ID2, NPM1, CXCR4, SFXN3, NT5E, IGFBP1, CCN2, RORA, FECH, FURIN, VEGFA, ADRB1, ENG, EPAS1, KDM4B, CP, CCN5, ETS1, NOS3, ERO1A, ENO1, NDRG1, FAM162A, EGFR, ANKZF1, GPX3, PMAIP1, CYP4B1, EDN1, MCL1, PFKFB4, TERT, TF, PCK1, LOXL2, TFF3, KDR, ALDOA, SLC2A1, ITPR1, PFKFB3, PPP5C, ABCB1, BHLHE40, LEP, TFRC, CXCL12, IGFBP3, NOS2, EPO, PFKL, ZNF395, HSP90B1, ALDOC, HMOX1, MXI1, LOX, GAPDH, CYP2C9, ABCG2, BHLHE41, EGLN3, WT1, EGLN1, MT1X, GCK, ADM, SERPINE1, HIF1A, MET, KDM3A, NPPA, PPFIA1, PGK1, NR4A1, CITED2, LDHA, CA9, PDK1, ANGPTL4, TGFB3, ITGB2

Column: 41598_2017_Article_8492.nxml--Gene_Symbol
Caption: detected in patients with CKD, glomerular and tubulointerstitial expression of 83 literature-derived HIF-target genes20, 2**1**  Spearman Correlation Analysis for selected HIF-target genes with eGFRρABCG2ALDOABHLHE41BNIP3CITED2CPCXCR4DDIT4EDN1ENO1FAM162AFECHGAPDHHIF1AHSP90B1IGFBP1IGFBP3ITGB2LOXLOXL2MCL1METMXI1NDRG1NPPAPFKFB3PMAIP1RORASERPINE1TFRCVEGFAWT1
Genes (32): MXI1, TFRC, RORA, IGFBP3, PFKFB3, DDIT4, NDRG1, ENO1, LOX, ABCG2, CP, IGFBP1, BHLHE41, PMAIP1, MCL1, EDN1, NPPA, CXCR4, LOXL2, BNIP3, FAM162A, HSP90B1, ITGB2, FECH, HIF1A, VEGFA, ALDOA, GAPDH, WT1, SERPINE1, CITED2, MET
